Source: Rummagene, which extracts columns of genes from supplementary tables. Genes are given as human symbols even where the study used another organism, and not in the table's order.

Genes (6): C2 C3 C4A C5 C6 C7
Column: JEAB-124-0.nxml-TABLE_3-ID

Genes (5): ATP5PF F2 F3 F5 F7
Column: JEAB-124-0.nxml-TABLE_7-ID

Paper: PMC12209045
